Source: Rummagene, which extracts columns of genes from supplementary tables. Genes are given as human symbols even where the study used another organism, and not in the table's order.

Genes (133): CD47, ABI3BP, SCN2A, SPP1, KRT5, ZC3H7A, KLK4, CYB5R3, VIT, COL12A1, THY1, CD59, COLEC12, KERA, TLL2, POSTN, SELPLG, SERPIND1, NPTN, HMCN2, ACTG1, LECT2, MPZL1, DPT, CRP, ITGA2, PRELP, MYOT, F2, ALPL, PLXDC2, PRSS2, DSP, COL5A1, SCARA3, COL1A2, SERPINF1, DKK3, GRIK5, DNTT, CADM1, F10, COL11A1, CCNC, PROS1, CAPZB, PHEX, CD276, CLEC3B, BGN, OMD, SERPINC1, SERPING1, LUM, CD63, CLEC11A, COL22A1, PROC, PLXNB2, ORM1, NPC1, EMILIN1, HRG, GRN, FMOD, BMPR2, TMEM163, BMP3, NAA25, HBP1, ASPN, MARCKS, VCAN, ANP32E, SAPCD2, DCN, F9, ALB, GOLM1, APOH, CD200, CCT6B, COL11A2, SELL, CD44, INKA2, CFB, COL5A2, COL1A1, OTUD6A, DDX46, ITGAV, CD58, IBSP, ARG1, AHSG, TIMP1, DSPP, JUP, TNC, PLXDC1, ZNF207, KANK2, SPARC, TPBG, A2M, THBS2, OGN, SP2, PPM1J, SDC2, CALR3, NRG2, PCDH7, OLFML3, GDPD5, METTL21A, FBLN7, NAA20, THBS1, PLAUR, PTN, LYZ, CCDC18, CLU, AHNAK, LRRC15, LAMP1, PRNP, QSOX1, FNDC1, WTAP, IGFBP5
Column: mmc1.xlsx-shotgun1-GN

Genes (80): COL4A4, KAT5, CDK17, KLK11, PUS7, ZNF830, LOX, TMBIM1, BGN, TMEM89, ARHGEF28, SOS2, CD44, SLC20A2, USP36, GCN1, LECT2, GOLM1, KCNQ5, OPA3, GSDMD, PDLIM1, SUGP2, PTN, ADAMTS6, IQCK, CLIC1, COL22A1, COL5A1, AHSG, DNAJC21, COL12A1, UBXN6, OMD, PIP5K1A, FOXP2, LRRFIP1, HINFP, SMPX, LARP4B, CALU, COL1A1, AVEN, POSTN, LUM, COL5A2, EPB41L4A, MMP20, SERPINF1, TRPC5, SEPTIN11, COL11A2, DBF4B, ATXN2L, COL7A1, FBLN2, KDM2A, EXOSC2, DNTT, DSP, APOC3, CLEC3B, FOXO6, JCAD, MBNL1, COL11A1, GML, U2AF1L4, ACTG2, COL1A2, FMOD, TRIM3, CPXM2, SPARC, DENND4C, RACGAP1, UBR1, MOCOS, ALB, IFT46
Column: mmc1.xlsx-shotgun2-GN

Genes (58): CD44, ORM1, ITGAV, MMP20, PHEX, FNDC1, PLXNB2, DSPP, SERPING1, F2, APOH, PTN, EMILIN1, F9, CD47, ACTG1, VIT, COL1A2, SPP1, LOX, POSTN, THY1, TIMP1, COL6A2, COL22A1, FMOD, CD63, COL12A1, ANP32E, COL5A2, TNC, COL7A1, A2M, LUM, CRP, COL11A1, SCARA3, COL11A2, DPT, PRELP, COL6A3, CLU, FGFR1, DCN, ABI3BP, AHSG, CFB, SERPIND1, COL5A1, BMP3, SERPINC1, THBS1, OLFML3, COL1A1, ASPN, THBS2, MPZL1, F10
Column: mmc1.xlsx-Coexisting_proteins-GN

Genes (6): BGLAP, GAPDH, DSPP, DMP1, POSTN, RUNX2
Column: mmc2.docx-0-Target_cDNA

Genes (10): HSP90AA1, RPS3A, RPS16, RPS12, RPL12, ITGB1, RPS2, RPS15, RPS23, RPS14
Column: mmc2.docx-1-Human

Genes (10): ORM1, DPT, APOC3, IBSP, BMPR2, LUM, COL6A3, CLU, AHSG, OMD
Column: mmc2.docx-1-Porcine

Genes (10): POSTN, LUM, THBS1, DCN, COL1A2, COL5A1, COL1A1, COL6A2, COL6A3, SPP1
Column: mmc2.docx-1-Coexisting

Genes (42): ANP32A, FMOD, FDCSP, FBL, TCEAL1, S100A11, ASPN, MDK, STK25, APOH, BGLAP, COL6A3, THSD4, H4C1, RPLP1, HBA2, CLU, PHEX, LRG1, AHSG, F7, S100A6, CPXM1, SNRPE, CHAD, APOA2, MNS1, ANP32E, H2AC20, LUM, F10, COL6A2, ACTG1, APOC1, FGFR1, KRT2, APOA1, MYH9, BEX3, ORM2, H2AZ2, DPT
Column: mmc2.docx-2-Human_proteins_gene_name

Genes (59): ORM1, ADAMTS6, LECT2, ASPN, CD58, DPT, USP36, C11orf58, FGFR1, PHEX, ACTG1, APOC3, PDLIM1, CFB, LUM, KCNQ5, SEPTIN6, PRELP, PGS1, CCDC18, TMEM89, ZNF830, LARP4B, KAT5, ANP32E, EXOSC2, HBB, CLU, IBSP, FMOD, SMPX, CYB5R3, OMD, CPXM2, LRRC15, TMEM163, CCNC, ARG1, CLEC3B, AVEN, AHSG, COL6A3, C1orf74, FNDC1, F9, OTUD6A, MEPE, TPBG, CD59, BST1, PCDH7, MYOT, PLXDC1, UBR1, MARCKS, CALR3, BMPR2, NHS, TRPC5
Column: mmc2.docx-2-Porcine_proteins_gene_name

Paper: PMC10873736
